Paper: PMC11036414
Source: Rummagene, which extracts columns of genes from supplementary tables. Genes are given as human symbols even where the study used another organism, and not in the table's order.

Column: pore-30-1611719.nxml-TABLE_1-COAD
Genes (14): PDE4DIP, ACVR2A, AP4S1, APH1B, EFCAB5, BMPR2, TIAL1, ARHGEF15, BRAF, TM2D1, ABLIM1, SCLT1, UBR5, NOMO1

Column: pore-30-1611719.nxml-TABLE_1-READ
Genes (16): PLCB4, AHCYL2, HMCN1, ACVR2A, NLN, PDE4DIP, TIAL1, NMS, CACNA1D, AP4S1, TM2D1, UBR5, IQGAP1, NOMO1, UTP20, BRAF

Column: pore-30-1611719.nxml-TABLE_1-STAD
Genes (6): DOCK10, KNOP1, ACVR2A, PIP5K1A, TAF2, MACF1

Column: pore-30-1611719.nxml-TABLE_2-MMR_gene
Genes (7): MSH3, MSH2, MSH6, PMS2, MLH3, MLH1, PMS1

Column: pore-30-1611719.nxml-TABLE_4-TCGA_11
Genes (8): DDX59, NOMO1, ACVR2A, RNF43, DOCK3, PIP5K1A, ARHGEF12, KIF14

Column: pore-30-1611719.nxml-TABLE_4-TCGA_42
Genes (8): TGFBR2, RPL22, ACVR2A, RNF43, PRDM2, JAK1, KMT2C, APC

Column: pore-30-1611719.nxml-TABLE_4-Idylla_41
Genes (6): BTBD7, BCL2L11, RYR3, DIDO1, MRE11, ACVR2A

Column: pore-30-1611719.nxml-TABLE_4-NGS-10_46
Genes (5): FLT1, CDK4, SMARCB1, KDM6A, GRIN2A
